Source: Rummagene, which extracts columns of genes from supplementary tables. Genes are given as human symbols even where the study used another organism, and not in the table's order.

Genes (1103): MTA1, SNRNP200, POLR2L, OSTF1, POLA1, RRM2, ALDOA, PDIA6, GDF2, ERBB2, AOC1, NLRP12, TNK2, ZNF300, ADAMTS17, DKC1, APOA1, DPAGT1, PROM1, IKBIP, PSMA1, MT-ND4L, TOMM34, ADM, UPB1, RPL10, PDGFRB, RANBP9, CDRT15L2, VCAM1, BRCA1, RNGTT, PHOSPHO2-KLHL23, PRDX1, SF3A2, RUVBL1, OR7C1, METTL5, SCGB3A2, TXNL4A, UBASH3B, GEMIN5, CABP4, ACSL4, DVL2, HSD17B10, DCHS2, EGF, RPL8, SOD1, EPHA2, HMGCS2, CYRIB, PTEN, TK1, TUBG1, TMPRSS6, PUS10, MSH6, DUSP6, LDHA, GHR, ETS1, CANX, NUP93, NAT2, MCM7, FBXO6, TCEA3, MAPK9, SERPINC1, ATP7B, EEF1A1, S1PR3, MYH9, POLD3, SACK1B, FOXK2, ADD1, NEDD4, DONSON, EBF2, SQSTM1, RAMP2, MIOX, KIR2DS1, HHIP, WEE1, AKR1C3, CNGA1, MPDZ, RPS9, TRIM24, COPG1, CUL4B, TSLP, RPL18A, LCAT, POLR2A, NRSN1, INTS3, PDE8B, AGAP4, EZH2, SFPQ, TAS1R3, SPIC, IL22, NPW, POLR3H, MCM2, CD226, GAPDH, UBE2V1, JUN, APLP2, C1R, ABCC1, PMCH, CDKN2C, UBAP2L, NDFIP2, SLC25A15, TTC23, ELANE, GPR26, COLEC10, EZR, ALDH2, PUF60, NRIP1, PSMA2, EEF1D, PGK1, SYK, LILRA6, GNA12, EPG5, NR1I3, ECSCR, TUBB4B, PHLDA2, MTA3, KIF2A, CCT2, RFC2, PHB1, PSMB5, CLTC, CUX1, PLEKHA1, AKT1, KTN1, FGFR2, PCDHB6, H4C9, MAP4, CYP4A22, DEK, AXIN1, FBP1, POLR2I, ARID1A, UBL4A, FSHB, NARS1, SORBS2, ARHGAP32, POLE2, MT1E, YWHAZ, SLC25A40, ZNF519, PSMD6, SNU13, HBA1, ZNF404, GSDMD, EMCN, UBE2D2, SRC, CKAP4, HCN2, SNW1, CHEK1, DBN1, NPNT, ARPC1B, SCAMP3, AP2A2, FBL, NMUR1, FGA, CCL3, MCCC2, GUCY2D, MYL6, ATP6V0C, ARRB2, EGFR, PLA2G4C, OBP2B, METTL26, PRAMEF4, GIMAP1, HSPA2, NIP7, SF3A1, PIK3C2B, IGF2, NTAQ1, COPS5, GUCY2C, SPOCK2, TRIM25, SSTR4, PSMA6, RPLP2, ATF3, FIBCD1, RPS8, ADGRL4, TREM1, ZNF225, CSE1L, RUMY1, CDC20, RPS16, PDLIM5, GINS2, FAXDC2, SCRG1, ABCA6, PKM, IL18BP, APPBP2, PPP5C, MAPKAPK2, PROCA1, PPP2R1A, CDK5, CUL4A, FITM1, DDB1, NFKBIA, TUBA4A, CSMD3, GMPR, SSTR5, CXCL10, PDCD10, ABCA4, INPPL1, SNCA, AFM, ST8SIA6, CDK7, HMGB2, SMAD4, PRELID1, SLC36A1, IKBKG, ASAP1, RTL4, DNM2, GAL3ST4, ITIH1, PRPF31, SLC22A1, SLC7A8, KCNG2, ADK, MAPK11, FOSB, CD2AP, SF3B4, OMG, TBC1D12, QRFPR, DYNLRB1, PANK1, TNFRSF10B, PPIA, LSM2, CTH, FGFR1, NXF1, SPANXA2, ANKLE2, DEFA1, GABARAPL1, ADGRF3, SERPINH1, CR1, ATM, YWHAE, CMSS1, DEFB104B, CPSF4, ADH1C, HAS2, SH3GLB1, TCP1, KARS1, A2M, ANPEP, ZNF778, NR3C1, MCM5, SSUH2, CTSD, HNRNPU, ENO1, CDC5L, RANBP3L, UBC, LRR1, NEDD4L, VDR, ADAMTS1, IGF1R, CPEB3, BIRC5, RPA1, HTN1, HGF, MCEE, HSD17B1, GSTA5, TAS1R2, PAWR, RPS17, VIM, TACR3, IGFALS, SRSF2, RPL18, CCM2L, BICDL1, CYP2C9, ADRA1A, SCIMP, NDRG1, SMAD3, THAP1, JAK2, KIR2DS5, SYT14, TMEM267, CD44, BRAF, HDAC6, CALM1, AR, CHRDL2, IL1RAPL2, TP53, RPS20, FXR1, SLC8A2, BAAT, INMT, SIRT1, DAB2IP, TALDO1, ATG5, SLC7A11, FAM90A26, IL2, GRB10, ZNF93, RRM1, APOC3, ENGASE, MAPK8, CFAP184, SNAPC2, NCBP2, CASP3, PRPF19, MAVS, KLRC2, FRMD4B, ACVR2B, LMNA, PRPF8, EFNB2, TGFBR2, TCF15, CLTA, NCR2, FGF19, SERPINA2, TTYH1, BAX, BAG3, RPS11, DBR1, ANO10, ADHFE1, HBB, TGFBR1, CCK, FCN3, TOP1, HILPDA, AIDA, MED30, ADH1A, EVX1, KIF11, PDGFRA, CRKL, CYP11B2, RBCK1, IMPDH2, CDC27, HUWE1, ZNF182, SNPH, STK38, G3BP1, PIGY, MROH1, WDR43, UGT2B15, YWHAG, SF1, GPN2, CFHR3, TUBB3, CREB5, RPL11, GRIN3A, CALU, NOS3, COL11A1, TRIM39-RPP21, TBC1D3F, PRR7, PLK1, TNFSF11, APOB, COPS7B, C1S, ATF2, CCKAR, PPARGC1A, PSMA4, RPL4, HSP90AA1, RPL10A, CASP8, TRAF6, TTPA, FBXO25, SLC6A1, GUCY2F, HP1BP3, FLNA, HRH3, MMP8, LGALS1, CCT3, RFPL1, CDH1, ATP6V1B2, IL10RB, NCAPG, TYMS, CHAF1B, ALG11, ACAN, CAV1, ACAT1, GRB2, COPB1, NTRK1, STIP1, HSPA9, RAD21, FGF14, UTP4, SFT2D2, NONO, RAF1, PRMT1, ITIH2, RPS29, GPD2, FAU, BUD31, GRIN1, ERRFI1, CSNK1D, MOV10, TFF2, SCLT1, IARS1, PRRT4, TAS1R1, DPY19L2, SIRT7, CTCF, HAUS1, KPNA2, VPS25, LCK, MCEMP1, AIRIM, B3GALT1, NEDD1, MAPT, PARP2, DDX3X, NUDT4, TES, SLC5A7, SPC24, PRDX6, FLT3LG, PTGIS, PRKN, HDAC2, IFNB1, LIMK1, TTC39A, RPL37, CACNA1D, RPSA, UGT2A2, TIGD2, TGM2, PLSCR1, FXYD6, ZFP82, TBC1D7, AARS1, IQGAP2, GGPS1, SRSF7, ADCK1, SND1, CEP250, FARSB, SNRPD2, SMAD2, PVALB, PGBD5, TREH, COL18A1, STAU1, MEIG1, RPL9, PRR5-ARHGAP8, HSPE1, AHR, CCDC8, PIK3R1, CTNND1, NAP1L1, TRPC4AP, KRTAP4-12, CDCA8, SERPINE1, PSMD7, OIT3, IRS1, ANXA2, CBL, SLC2A2, HSFX2, ITGAX, RPL21, ANXA5, CILP, PSMA7, VCP, NCOA2, CTRB2, EED, YWHAQ, STK26, ELAVL1, MTOR, SLC25A13, GFRA4, PCBP2, TCF3, ERP29, ARTN, TPD52L2, TFPI2, C5, GRIN2B, FATE1, SLC17A9, CDKN1A, PTPRK, ZMAT2, SFN, SPP1, C1QC, EIF4A1, PML, WWC1, EXTL1, SNRPE, DCN, CUL7, TRIM32, S100A12, ADH4, SLC12A7, HDAC1, F9, GHRH, GRID2IP, ATAD1, CYP2A13, BRD3, POLR2E, CCNE1, NPAS2, ITCH, RNF24, MYO19, CX3CR1, CUL1, JAKMIP1, ARMCX4, CAT, ERBB4, LRRC23, ESM1, IRAK1, IFNLR1, TAB1, CFTR, ARMC1, RPA2, B3GNT5, GABRG1, TUBB, SYCP2L, MT1A, CCL19, CYP2A7, STAT3, ABL2, KLF17, TLR4, SOCS3, CUL3, COPS6, MET, PRKCA, PRAMEF15, TATDN1, PRKAA1, U2AF2, FKBP5, MAK16, CBX3, MAPK1, DDX49, CKAP5, PMF1-BGLAP, EEF2, IL5, PLPPR4, FSIP2, NFKB1, HLTF, RPS6, RNF2, NME1, TRIM28, PPARG, SRSF3, MAPK14, DENND4B, YWHAB, YARS1, PLXDC1, SAA4, PSMA5, PTGS2, CENPW, CTBP1, GHRHR, LYN, PRKDC, HTR3A, CYREN, SRPK1, NOS2, FASN, SS18L2, SYNCRIP, CAPZA2, TTC36, PTPN12, TUBA1C, NLRP14, BTRC, MGP, IGSF11, TARS1, PER1, STEAP4, PCDHB13, CDK1, RPL23, TMEM236, RPL19, ARIH2, CDC23, HSPA8, PTK2, HCN4, HP, COPZ2, AKR7L, HSPB1, TMEM86B, CYB5A, UTP15, DYNLT5, C5orf46, MYO5A, OGFRL1, NTSR1, EP300, SLC35D4, SLC24A1, TEK, NEMP2, GINS1, LOC102724159, BZW2, SLC4A2, CHEK2, RLN3, IQCB1, NMBR, SPRY3, RPS6KA3, MLNR, E2F1, SOCS2, PDIA3, STAM, GIMAP6, FBXW11, DHX37, NEDD8, CYP2A6, KLRC1, ATRNL1, VHL, C8B, CTDSPL, PCK1, CYRIA, HAGHL, COPB2, KRTAP5-6, DAB2, SPMIP8, KCTD3, CDC123, BUB3, RARA, ATG7, CES3, MAP2, HCFC1, ABCG5, RPA3, TLE6, LILRA1, S100A8, XAB2, MGAM, ZBTB16, SF3B3, NRG3, SAA2, TNFRSF1A, BMI1, CPS1, CPED1, MGMT, KEAP1, TXNRD1, KCNQ3, TNF, RPL24, ABTB3, TH, TNFRSF11B, LIMS2, NUDT21, TXNDC2, RACK1, CDKN1B, CCR2, USP15, PCNA, CRY2, H1-7, TRHR, ABRAXAS2, ATP2A2, PFKP, PTPN14, SEMA4A, UBE2E2, HSPA5, XPO1, CHUK, ENTPD2, ATP6V1F, RPS24, UTS2R, CD180, IQGAP1, FBXO43, CLU, APP, COPA, CDC45, GALR3, SLC10A1, SEC14L2, C7, TAB2, ISLR2, ADAM28, HSPH1, PDHA1, POLR3A, IFI16, PACSIN2, CAPSL, TMOD3, RB1CC1, ABLIM1, SRPK2, AKR1C2, ERVFRD-1, PPWD1, LRIT1, INTS11, FKBP14, ABCB4, GSK3B, RCL1, ETF1, CYSLTR2, IFNL2, TRAF2, CRY1, AKR1C1, SIK2, RCC1, PSMB4, HSP90AB1, G6PC1, RPS15A, CCL20, ANGPT1, ACLY, DYDC2, WWOX, ANXA1, CDC16, H2AB3, RPS13, PHF5A, ZDHHC2, RPL12, POLR1C, BDH1, EDN3, SNRPD1, GJA9, PPP1R17, HTATIP2, ACSL6, SNRPB, WEE2, GFRA3, ZNF746, TMEM196, EPS15, LGSN, CLTRN, NLK, MTUS2, ZNF284, TERT, CXCL8, RPL3, SPRY2, C1QTNF5, AKR1D1, STAT1, EIF2S1, FCGR3B, NF2, CDKN2A, LOC102724594, CT45A2, UGT3A1, CFHR4, HIF1A, MDM2, APEX1, SFXN3, DEFB103B, HS3ST3A1, NPM1, MEI1, RNASE4, HNRNPA1, CACNA1F, CEP128, DMGDH, RXFP2, LYPLAL1, DKK2, FN1, NFIX, DYNC1H1, CPT1B, PSMB3, TMEM17, GYS2, POPDC3, ETV2, FBXW7, ABL1, FOS, SPATC1, SMU1, PPP2R1B, SNX2, NEGR1, TRMT112, MAPK3, CYLD, AFAP1, ZNF233, RB1, ESPL1, RUVBL2, TCF12, FHL3, HSPA4, FYN, TSC1, TIMELESS, UGT1A6, CYS1, FAM81A, AURKB, ZNF605, YES1, RPLP0, DPP4, POLR3K, RPL17, ABCB1, SVBP, LGALS3, HDAC5, VEGFA, HNRNPH1, IL27, CARS1, CYP3A7, ALB, CX3CL1, SLC24A2, RAC1, ASPH, POLR2B, RAN, ZNF582, C9, USP14, PFDN2, RPL10L, PSMB6, GC, FUS, UGT1A7, ROBO4, PARK7, CYSLTR1, ACSS3, CIAO3, HNRNPK, RPL27, MYC, SLC7A1, CSNK2A1, GPER1, XRCC6, UBE2D1, MDFI, PSPN, SLC39A7, SYNPO, AMHR2, SNRPF, DUS1L, SOX3, SPESP1, PTPN2, PARP1, SRMS, CLC, KCNC2, TAGLN2, HNRNPL, RPL14, TNFAIP3, COMP, SPMIP5, SSTR2, PSMD14, LUC7L3, RFESD, SUPT6H, CAMP, CDK4, GABRG3, RGS9BP, FOXO1, DDX56, B4GALT2, EMD, POLI, HHATL, DCK, PROKR2, TXN, SH2D4A, HRH1, GP6, C1QTNF8, TBK1, TGFB1, FOXD4L1, RPS3, KRAS, PDRG1, RSPH1, VSTM1, WASF1, MMP9, CASP2, CLEC3B, FAM90A1, PAFAH1B1, CCND1, FGF20, UTS2B, PYDC1, PPP1CC, FGB, C3, PRKCD, TOP2A, ACTL6A, CTNNB1, PSMA3, HRAS, WDR82, UGT2B7, ACYP1, ESR1, TNFSF15, VDAC2, TMEM65, TBC1D4, PRKD1, RASA4B, KPNB1, PYY, CUL5, CCT4, POLR2J, HSD17B13, TBC1D3, SPATS2, SLC49A4, RNPC3, SERPINF2, ZPR1
Column: 41598_2019_46540_MOESM2_ESM.xlsx-Supplementary_Dataset_1-Unnamed_2
Caption: Dataset 1

Paper: PMC6639372
